Source: Rummagene, which extracts columns of genes from supplementary tables. Genes are given as human symbols even where the study used another organism, and not in the table's order.

Genes (12): ADAMTS5 HOXD11 ADAMTS4 HOXD12 SOX9 COL2A1 MMP13 HOXD13 HOXD9 MMP3 HOXD10 GAPDH
Column: 13018_2024_Article_4573.nxml-Table_1-Gene

Paper: PMC10837984
